Paper: PMC9875556
Source: Rummagene, which extracts columns of genes from supplementary tables. Genes are given as human symbols even where the study used another organism, and not in the table's order.

Column: v1.xml-Table_3-Gene
Genes (30): POLE, PIK3CA, ATRX, KRAS, FBXW7, NOTCH2, KIT, CDKN2B, PALB2, ATM, CREBBP, RAD50, MSH6, ERBB3, TP53, ATR, SMARCA4, NOTCH1, CDK12, SLX4, NF1, PMS2, BRAF, ARID1A, BRCA1, PDGFRB, BRCA2, RNF43, PTEN, NOTCH3

Column: v1.xml-Table_3-Gene_1
Genes (30): AKT2, STK11, MRE11, AXL, SMAD4, CHEK1, DDR2, PIK3CB, NBN, AR, CDK6, CSF1R, RB1, PDGFRA, SMARCB1, PIK3R1, AKT3, CCND3, MLH1, ROS1, TSC2, NTRK3, EGFR, MTOR, PTCH1, TSC1, NTRK1, BAP1, RET, FANCI

Column: v1.xml-Table_3-Gene_2
Genes (29): MDM2, FANCA, FANCD2, MAP2K4, CTNNB1, EZH2, RAD51C, FGFR2, FGF19, MAP2K1, PPP2R1A, MYC, RHEB, JAK1, MRE11, PPARG, ESR1, MYCL, MYCN, FLT3, KNSTRN, RAD51B, MSH2, ERBB2, NF2, JAK3, FGF3, RAD51D, RAD51
